Gene lists read by software from the paper's tables and supplementary files (Rummagene). Names were converted to human gene symbols, whatever the organism studied; row order is not kept.

Genes (9): GPR149, KRT10, KRT15, KRT17, KRT27, KRT31, KRT32, KRT39, KRT9
Column: mSphere.00377-18.nxml--Residue
Caption: simulations are reflected by the minimum distances between membrane atoms and selected AFP residues (**Table 4**)  Averaged distances (Å) between amino/guanidine nitrogen molecules of lysine and arginine residues of AFP molecules and oxygen atoms on the membraneaK6K9K10K15K17K22K27K31K32R35K39K46K48

Paper: PMC6170789
